Gene lists read by software from the paper's tables and supplementary files (Rummagene). Names were converted to human gene symbols, whatever the organism studied; row order is not kept.

Genes (19): ALKBH5 FTO HNRNPA2B1 HNRNPC IGF2BP1 IGF2BP2 IGF2BP3 METTL14 METTL3 RBM15 RBM15B RBMX WTAP YTHDC1 YTHDC2 YTHDF1 YTHDF2 YTHDF3 ZC3H13
Column: pone.0336139.s002.pdf-0-group

Paper: PMC12680236
